Paper: PMC8261504 (part 157 of 183)
Source: Rummagene, which extracts columns of genes from supplementary tables. Genes are given as human symbols even where the study used another organism, and not in the table's order.

Column: ADVS-8-2101458-s006.xlsx-S_Table_8_1_TCGA-Unnamed_356
Caption: Supporting Table 8.1  Click here for additional data file
Genes (269): ACADVL, ACKR3, ADAT2, ADHFE1, AGRN, AHI1, ANGPTL2, ANXA5, AP3M1, APOLD1, ARF3, ARHGEF1, ARMH4, ASCC3, ASCL2, ATP11B, B2M, BAG2, BCAP29, BCL2L2, BPHL, BTBD6, CALHM2, CASP10, CCL17, CD200, CD302, CDC14A, CEBPA, CEBPD, CGNL1, CHL1, CHST14, CHSY1, CLCN6, CLGN, CLSTN2, CNOT2, COL11A1, COMMD8, COPS8, COPZ1, COXFA4L3, CPS1, CREB3L4, CRISP1, CRYZL1, CSF1, CSNK1A1, CST7, CTNND1, CWF19L1, CYB561, DBT, DCXR, DDX10, DLK1, DMBT1, DNAJB4, DNAJC13, DNAJC19, DRD2, DRD4, DSC2, DTL, E2F7, EEIG1, EIF3G, EIF3I, ELFN1, EMP2, ERAP1, ETHE1, EXTL1, FAP, FAT3, FBXO28, FBXO34, FCER2, FH, FLNA, FOXN2, FOXP2, FTH1, GAPDH, GBP1, GCH1, GDE1, GGA2, GINS1, GNAI3, GNG12, GPN1, GSK3B, H2AC14, H2AC7, HACD3, HBQ1, HELZ, HIF3A, HNRNPA2B1, HNRNPR, HSP90B1, HSPB8, HSPH1, IFITM3, IFNGR2, IFT80, IL2RB, ILF3, IMPDH2, INHBA, INSIG2, IQCE, IVL, KIF18A, KIF1C, KRT8, LAMTOR2, LAMTOR5, LARGE1, LIG3, LILRB2, LPAR6, LSS, LTBP2, LTBP4, LUC7L3, MADCAM1, MAGEH1, MAPRE1, MAPRE2, MAST2, MATN4, MBNL1, MBP, MCF2L, MCM3, MDK, MED20, MEGF9, METRNL, MOB3A, MOCOS, MRC1, MRPL34, MT2A, MYCT1, NACA, NCAPG2, NCF4, NCK2, NDUFA6, NEURL1B, NPTXR, NQO2, NRP2, OPN1MW2, OR14A16, OR8B4, PABPC1L2A, PANK1, PAPPA2, PCDH8, PCLAF, PDCD10, PFN2, PGAM1, PGAM2, PGBD1, PHLDA1, PKD2, PLA2G2F, PLAAT5, PLCB1, PLCXD2, PM20D2, POGLUT2, POSTN, PPIE, PPM1K, PPP1R12A, PPP1R14A, PPP1R2, PPP1R3C, PRKACB, PRPF19, PSMD8, PSMF1, PTHLH, PTP4A2, PTPRCAP, PYGM, PZP, R3HDM1, RAB18, RAB31, RAB38, RAD18, RAF1, RAMP1, RANBP6, RAP1B, RBBP6, RBFOX1, RECK, RHOV, RNF6, RPL13A, RRAD, RYR3, SCN1B, SCNM1, SELENOH, SELENOT, SEPHS2, SERPINH1, SFRP5, SKP2, SLC1A5, SLC27A2, SLC2A11, SLC7A14, SLN, SMC1A, SNU13, SNX29, SOCS1, SOX12, SOX9, SPRYD7, SPTBN1, SQSTM1, SRSF9, SSB, ST3GAL3, ST3GAL4, SUZ12, TACR1, TARP, TCF20, TCF3, TGFB1I1, TGIF2LY, THBD, TMEM181, TMPO, TNFAIP2, TRIM54, TSR1, TYMS, UBE2G2, UBE2H, UBR5, USP53, VAMP5, VANGL1, VASP, VAV1, VPS26A, VXN, WASL, WNT9B, XPO7, ZDHHC3, ZFHX3, ZFP42, ZFYVE21, ZNF593

Column: ADVS-8-2101458-s006.xlsx-S_Table_8_1_TCGA-Unnamed_357
Caption: Supporting Table 8.1  Click here for additional data file
Genes (271): AAK1, ABCC8, ACP5, ADAM10, ADAM23, ADAMTS1, ADAR, ADM, ADORA2B, AFDN, AGK, ANXA10, APRT, ARHGAP8, ARL4D, ARSG, ASL, ASRGL1, ATOH1, ATP2B1, AURKB, B3GNT3, BAG1, BATF3, BCL9, BDH2, BEST3, BLZF1, BMP2, BNIP2, C11orf24, C1GALT1C1, C5orf63, CARS2, CASK, CAST, CD37, CD79B, CDH2, CDH6, CELF2, CEP95, CERK, CIP2A, CKM, CLASP2, CLIC4, CLN8, COL6A2, COMMD9, COPB1, COPB2, COX5A, CRMP1, CRTC3, CRYZL1, CTSB, CTTN, CXADR, CXCL6, CYP8B1, DBX1, DCAF16, DHX30, DHX9, DLGAP1, DMRT3, DMRTC1B, DPP6, EFHC1, EGR1, EIF4EBP2, EIF5A2, ELFN2, EMD, EMP1, ENPEP, ESYT2, EVI2B, EXT1, EZH2, F10, FAAP20, FAM174B, FANCA, FASTKD2, FAT4, FHOD3, FMO5, GJA1, GMFB, GNB4, GOLGA7, GPR27, GPR68, GPX7, GRN, GSAP, GSN, GTF2B, H2AC6, HCFC1, HES1, HOMER3, HOXC6, HYI, IFI6, IFT20, IL10, IL2RG, ING3, JCHAIN, KATNAL2, KATNB1, KCNE4, KIF20B, KIF5C, KRT25, KXD1, LAMTOR1, LATS2, LDB2, LGALS4, LMNA, LPAR4, LRRC10B, LRRFIP2, LSG1, LUC7L3, MAN1A1, MAP2K1, MCM5, MLLT11, MPP3, MPST, MRPL19, MSR1, MT1X, MTBP, MTRF1L, MTSS1, MYCN, MYEF2, MYLK, NAPA, NARS1, NASP, NAXE, NDUFV2, NEK2, NELFCD, NFE2L2, NFIA, NHLRC3, NKX2-5, NKX6-1, NQO2, NR2F1, NSG2, OLFML2B, OR9G4, OTUD7B, PAN3, PARM1, PC, PCMT1, PCSK5, PCYT1A, PDLIM5, PDS5B, POLA1, PPP1R15A, PPP3CB, PRDX1, PRDX3, PRKACG, PRKAR1A, PSG9, PSMA8, PSMB4, PSMC2, PTF1A, PTPN13, PYCARD, RAB3GAP1, RAD23A, RAD54L, RAP1GAP, RASGRF2, RASSF6, RBM15B, RETREG1, RFC2, RGS16, RMND5B, RPL23A, RPL8, RUVBL1, RUVBL2, S100A13, S100P, SAP18, SASH1, SATB1, SCAMP1, SEC23A, SEC24A, SEC61G, SEMA7A, SEPSECS, SERPINI1, SETD4, SETD7, SH3BP5, SIAE, SIRPB1, SLC20A1, SLC24A2, SLC31A1, SLC39A10, SLIT2, SLIT3, SNAP23, SNX5, SOX21, SPATS2L, SPTBN2, SREK1IP1, SRFBP1, SRSF10, SSPN, STARD7, SUB1, SUN2, TAF10, TBX20, TBX21, TCEAL2, TCF12, TCF15, TIMM50, TJP2, TLE4, TMED10, TMEM258, TNFRSF10C, TOMM20, TP53BP2, TRAM2, TRIM52, TRMT9B, TTK, TULP3, UBE2D3, UBE2F, USP1, USP18, WAPL, WDR59, WFDC1, WLS, WSB2, XCL1, YIPF6, YPEL2, ZNF133, ZNF254, ZNF420, ZNF583, ZNRF1, ZWINT

Column: ADVS-8-2101458-s006.xlsx-S_Table_8_1_TCGA-Unnamed_358
Caption: Supporting Table 8.1  Click here for additional data file
Genes (266): ACADVL, ACSL3, ACVR2A, ADGRA3, AFMID, AIP, AKAP6, AKT3, ALDH1A1, ANAPC1, ANKRD17, ANOS1, AOC3, AQR, ARL5A, ASPM, ATG4D, ATIC, ATP2B1, ATP5PO, ATRX, AUH, BARX1, BCAT2, BCL3, BMPR1B, BNIP3, C6, C9orf85, CADPS, CASP1, CBX5, CD2AP, CD34, CDH2, CDK12, CEP63, CEP78, CERK, CHD4, CITED2, CLDN10, CMBL, CNIH1, CNTNAP1, COL18A1, COPS8, COX7A1, CP, CPE, CRACR2B, CST6, CTDSPL, CTNND2, CXCL14, CYP2C18, DAAM1, DCN, DCUN1D1, DHFR, DIO3, DLD, DMD, DNAJC9, DTNB, DTWD2, DUSP12, DUSP5, DUX1, EEF2K, ELFN2, ELOB, ELOVL1, ELP2, EMCN, ENC1, ESCO2, EXT2, FAM171A1, FAM174A, FBXO5, FCHSD2, FGFR2, FIGNL1, FKRP, FRAT2, GABRB1, GCN1, GFPT1, GGH, GHSR, GJB1, GMFB, GON7, GOT1, GPATCH2L, GPC4, GPR132, GRAMD4, GREM2, GSK3A, GTPBP10, H1-2, H2AC4, HK2, HNRNPA3, HOXC11, HOXD12, HPGDS, IARS1, IFITM1, IFITM10, IL3, IL36B, IL36RN, ISCU, ITPR2, JAG2, KCNJ2, KIF14, KLF2, KRT36, KRTAP19-3, LCN2, LDAH, LMTK1, LOXL2, LPAR6, LZTR1, MAN1A1, MAP1LC3B, MAX, MCHR1, MCM8, MLLT3, MPZL1, MRGPRD, MSRB2, MTA3, MYO7A, NATD1, NDRG4, NDUFAF3, NDUFS1, NELFA, NEMF, NES, NETO2, NODAL, NPAS1, NPBWR2, NPR3, NPTX1, NR0B2, NR1D1, NUBP1, NUDT12, NUDT4, NUP62, ODF2L, OLA1, OPN3, OR1J2, PACS1, PCSK6, PCYT1A, PDE4DIP, PDE8A, PDLIM4, PDLIM5, PDSS1, PEA15, PEG10, PELI2, PEX11B, PFDN1, PHB2, PLIN2, PMAIP1, PMS1, PPM1E, PPP1R1A, PRC1, PRKD3, PTGES2, RAB2A, RAB31, RANBP1, RASA3, RBFOX3, REL, RHOB, RNF20, RNF207, RO60, RPL3, RSPO4, RYR1, SAPCD2, SDHAF3, SELL, SEMA4D, SERPINB1, SERPINE2, SERTAD4, SLC30A5, SLC41A3, SLC45A4, SLC68A1, SLFN11, SMARCA5, SNRNP200, SNX14, SNX7, SOCS2, SOD2, SOS1, SP2, SPAG6, SPARCL1, SPINK6, SPRR1A, STK17A, STK35, STX18, SULT2A1, SWAP70, SYT9, TACC1, TCIM, TCP11L1, TF, TFAP2A, TFB2M, THBS1, TIAM1, TLL2, TLX1, TMC5, TMEM213, TNS3, TP53I11, TRIP11, TRMT61A, TTC9, TUBB4B, UCP2, UEVLD, USP34, VAV2, VBP1, VDR, VEGFA, VPS25, VPS35L, WAC, WTAP, XCL2, ZDHHC20, ZFP2, ZFP3, ZMAT1, ZMAT5, ZNF443, ZNF503, ZNF85

Column: ADVS-8-2101458-s006.xlsx-S_Table_8_1_TCGA-Unnamed_359
Caption: Supporting Table 8.1  Click here for additional data file
Genes (267): AASS, ABCA8, ADAMTS18, ADGRF5, ADORA1, ADRB2, AGTR2, AIMP1, ALB, ALDH18A1, ANAPC5, ANGPTL2, ANXA10, ANXA2, APOM, ARID5B, ARPC4, ASAH1, ASTN2, ATOSA, ATP10A, ATP2B1, ATXN1, AUH, BCAS1, BLM, BMP1, BPIFA1, BRD2, C14orf119, C14orf180, C1orf162, CACNA2D2, CALD1, CAPSL, CARD10, CCDC174, CCL21, CCNB1, CCNP, CEP164, CEP68, CEP97, CFHR1, CHKA, CHRNG, CLIC6, CLIP4, CMPK2, CMTM6, CNN2, CNRIP1, COCH, COL9A3, CREM, CSNK2A2, CTNNBL1, CTSD, CX3CR1, CXCL12, CYBC1, DBX1, DCTN4, DDX24, DDX39A, DESI1, DHRS1, DNPH1, DYSF, EAPP, ECI2, EEF2K, EIF3B, EMD, EML5, ENPP2, EPN2, ERAP2, ETS1, EXTL2, FABP5, FAM171B, FASTKD4, FBLN1, FCN1, FGF19, FGF6, FKBP4, FNDC3B, FNDC4, FOSL1, FOXL2, GADD45G, GALE, GAPDH, GATM, GBP1, GFM2, GINS2, GOLGA4, GOLPH3, GPER1, GPHN, GRIA2, GSS, H2AC18, H6PD, HELZ2, HIVEP2, HLA-DRA, HLA-E, HMGN5, HNRNPAB, IFI27L2, IGFBP2, IL3RA, IL7R, INF2, IPPK, ITPRIPL2, IYD, JAK3, KCNMA1, KIF11, KIF23, KLRB1, KLRG1, KPNA3, KPNB1, LCN2, LDB2, LGALSL, LMOD1, LMTK2, LPXN, LRRC71, LUC7L, MAP4, MAPRE3, MAT1A, MAT2A, MBNL3, MCM3AP, MCUR1, MIA, MLN, MLPH, MMP1, MMP14, MORF4L2, MRPL39, MRPL49, MXI1, MYBL2, MYBPC2, MYO19, NAP1L2, NARS2, NBEA, NCOR1, NDUFB5, NEUROG3, NFATC1, NIBAN2, NIPA1, NPL, NPTN, NSDHL, NUCKS1, NUP205, OR10A4, OR10J1, OSBPL3, OXR1, PA2G4, PAFAH2, PAPPA2, PASK, PCNA, PCYOX1, PDCD6, PDGFA, PHF21A, PI3, PICALM, PIGA, PIGP, PIGR, PJA2, PLXNB2, PNN, PPIC, PPP1R15B, PPP1R2, PPP2R5E, PRAME, PRKACA, PRKRIP1, PRMT6, PTBP2, PTBP3, PTPRD, PTPRE, QKI, RAB11FIP4, RBM3, RELA, RGS17, RHOH, RHOQ, RNASE1, RNF166, RPL13A, RPL21, RPL22, RPL34, RPL37A, RPL5, RPL7L1, RPS5, RPS6KA2, RRM2, SACK1H, SATB2, SELENOW, SELP, SERPINB5, SF3B1, SGK3, SLC22A2, SLC30A2, SLC35D2, SLC35F3, SLC44A5, SNAP23, SNN, SOD2, SON, SPAG1, SPP1, SSC5D, SSR3, ST6GALNAC4, STAMBPL1, SUCLG1, SYT7, TCP1, TENT5B, TEX10, TFDP1, TFRC, TIMM50, TOX2, TRIM45, TUBA4A, UBASH3B, UBXN10, URI1, UTP14C, VGLL3, VPS13C, WASHC2C, XBP1, ZEB2, ZFP91, ZMAT4, ZNF266

Column: ADVS-8-2101458-s006.xlsx-S_Table_8_1_TCGA-Unnamed_360
Caption: Supporting Table 8.1  Click here for additional data file
Genes (260): AAMP, ACE2, ACTR3, ADH1C, AKAP1, ALCAM, AMOTL1, ANXA1, AP5M1, ARCN1, ARK2N, ARL4D, ARRDC1, ASF1B, ASPA, ATP8B4, BAZ1A, BHLHE40, BPHL, BRCA1, C12orf60, C8A, CAPN7, CASP2, CCAR2, CCDC88A, CCNQ, CD52, CD79B, CD86, CDC27, CDH19, CES1, CFAP418, CIBAR1, CISD1, COL4A1, COX8A, CPXM1, CTSH, CUX1, CXCR3, CYB5D1, DAB2, DDX27, DHCR24, DHX15, DHX9, DNAJA1, DNM1L, DPP7, DUSP2, DYRK1A, ELF5, ENO1, ENOSF1, EXOC4, EXTL1, EZH2, FAM8A1, FANCI, FCN2, FECH, FGF20, FLNA, FOXC2, GCC1, GCSH, GID8, GLO1, GPR137B, GPSM3, GPT, GRB10, GRK5, H2AC20, H2AZ1, H4C13, HECW2, HINT3, HLA-DMA, HOXB13, HOXC9, HOXD11, HSP90AA1, HTR1E, IDO1, IFIT2, IL15, IL5, ING1, IRAK1, IREB2, ISG15, KCNQ3, KCNT2, KDM5B, KDSR, KLHL6, KLK8, LAMA1, LAMA4, LAMP5, LGALS1, LIMK2, LIPE, LPIN3, LRRC8D, MACC1, MAK16, MAP4K3, MAPK3, MCCC2, MDH2, MEGF9, MEIS2, MICAL2, MIEF1, MMACHC, MMP2, MRRF, MT1M, MYL12B, NAA16, NCOR2, NDFIP1, NFE2L3, NOA1, NR1I2, NUTF2, OLFML2B, OLIG1, OR2V2, OR4D6, OR4F3, OR5F1, ORAI2, PABPC4, PAK5, PBDC1, PCK2, PCYT2, PDCD6IP, PEG3, PFKP, PHOX2A, PITPNA, PLAT, PLPP3, PLXNC1, PNPLA2, POLA2, POU2F3, PPP2R2A, PPP4R2, PRICKLE1, PRKACG, PROCR, PSMA2, PSMB9, PTGFRN, PTOV1, PXMP4, RAB2A, RAB3GAP2, RAB5B, RACGAP1, RAD18, RAD51C, RALGPS2, RBM4, RBSN, RDM1, REEP5, RFT1, RFTN2, RGS18, RHOH, RMI2, RMND5B, RNF19B, RNF4, RPL22, RPL27, RPL35, RPN2, RRM2, RTCA, RXRA, SDC3, SEC23A, SEMA4B, SERINC2, SET, SFTPC, SH3TC1, SHC1, SHISAL1, SKA1, SLAMF7, SLC18A3, SLC23A2, SLC25A44, SLC27A4, SLC5A3, SNTB1, SNX14, SNX2, SOCS2, SORBS3, SORL1, SPEN, SPRED2, SQLE, SRCIN1, SRD5A1, SSBP1, STAG2, STK32B, STX16, SYNGR2, SYNM, TAOK3, TBC1D30, TCP1, TEX15, THAP4, THBS4, TIMP1, TMA7, TMEM87A, TMPO, TNNI1, TOMM20, TPR, TRIM24, TRIM5, TRIM59, TRIP12, TSPAN1, TTC33, TTN, UEVLD, UNC5C, UPK3B, UPP1, UQCRC1, USP18, VPS26C, WASHC2C, WRAP73, WTAP, WWP2, XK, ZBTB7A, ZFHX3, ZNF12, ZNF184, ZNF462, ZNF835

Column: ADVS-8-2101458-s006.xlsx-S_Table_8_1_TCGA-Unnamed_361
Caption: Supporting Table 8.1  Click here for additional data file
Genes (264): A2M, ABCG2, ACADM, ACBD3, ACTN4, ADAMTS7, AGGF1, AIF1, AIG1, ALDH1A3, ALOX15, ALS2CL, ANOS1, ANP32E, ANXA2, APEX2, APLNR, APOA5, ARHGAP1, ARHGAP30, ARHGEF7, ARMC2, ATP5PF, ATP6AP1, BLZF1, BRCA2, C14orf39, C22orf15, CAMTA1, CASD1, CASP6, CCDC186, CCDC69, CCL16, CD2AP, CD79B, CDH6, CDK5RAP1, CEACAM5, CEP192, CEP55, CES1, CFAP410, CFH, CHEK1, CHMP3, CIDEB, CLPP, CNOT7, CNP, CPM, CREM, CSRP2, DDHD1, DDX24, DENND1A, DEPP1, DHRS1, DLX3, DMAC2, DMRTC2, DSN1, DUSP7, EFNA3, EIF3F, EIF4H, EPCIP, ESM1, ESRRA, ETNK1, F2R, FANCD2, FBN1, FBP1, FCHSD2, FCN3, FDXR, FES, FLNA, FLRT1, FOXN2, FUOM, FXYD3, FZD1, GEMIN6, GMNN, GPC3, GPER1, GPR26, GPR35, GRHPR, GUCY1B1, GYS1, H2AC11, H2AC6, H6PD, HAP1, HBP1, HES3, HPS1, HSPA9, ICA1L, IFIT3, IL33R, IL5RA, ILRUN, IMPA1, ITPK1, JMJD8, KCTD10, KLC1, KLHL11, KRTCAP2, LAPTM4A, LASP1, LEFTY2, LIMA1, LIPA, LRRC41, LRRN3, MAGT1, MAP2K1, MAP3K15, MAP6, MAPT, MCM4, MDM4, MEX3B, MFSD2B, MIIP, MKNK2, MLNR, MPC2, MRPS18C, MTDH, MTHFD2, MYRIP, NCBP1, NCOA1, NDUFA11, NGEF, NLGN2, NLRP3, NR6A1, NRP1, NVL, OLFML2A, OR2A42, PAK2, PARN, PCBP1, PCDH10, PCDH7, PCYT1A, PDE4A, PEX12, PEX3, PFKL, PHF1, PI4K2B, PIGR, PIGZ, PIP, PIP5K1A, PITPNM1, PKD2, PLA2G6, PLA2G7, PLAU, PLSCR1, PLSCR4, PNPT1, POC1B, POLG, POTEM, PPA1, PPP1R2, PRADC1, PRG3, PRKD1, PRLHR, PRR5L, PSAT1, PTGER1, PTGES3, PTPRC, PVR, RAB3B, RABGAP1L, RALGPS2, RANBP6, RARRES2, RASAL1, RBM25, RFX1, RGPD4, RHOT1, RNF220, RNF6, RPL10A, RPL39, RPS6KA1, RSRP1, SACK1E, SAMD4A, SBNO1, SCLY, SERPINE1, SLC12A5, SLC1A1, SLC25A37, SLC25A38, SLC35G1, SLC6A7, SLC7A14, SMARCA4, SMPD1, SMURF1, SNAP23, SNTA1, SNW1, SNX4, SOX12, SOX21, SPAG5, SPOP, SS18L2, SSBP2, SSH1, STAM, STMN3, SUCLG2, TAGLN, TBX22, TCIRG1, TEAD1, TGFB1I1, TIAM1, TIMM10B, TP53BP2, TP63, TPD52L2, TRIM25, TRMT1L, TSN, TUBB4B, UBE2B, UCP2, UNC5B, UTP3, VGLL3, VIP, VPS28, VPS72, WDR26, YAF2, ZBTB34, ZC2HC1A, ZFHX3, ZHX3, ZNF185, ZNF432, ZNF532, ZNF665

Column: ADVS-8-2101458-s006.xlsx-S_Table_8_1_TCGA-Unnamed_362
Caption: Supporting Table 8.1  Click here for additional data file
Genes (266): ABHD14B, ACKR1, ADAMTS20, ANKRD18A, ANPEP, AOPEP, ARFIP1, ARHGAP12, ARHGAP18, ASAH2B, ASB7, ATAD2, ATOH1, ATP1B3, ATP2B4, ATP5F1B, ATP5IF1, ATP6V0E1, ATXN1, B3GNT5, BCAT2, BRCA2, BRD10, C11orf24, CACNA1G, CATSPERE, CAV1, CBX3, CCNB2, CCNG2, CDC16, CDC25C, CDC42SE1, CEBPA, CEP76, CFAP20DC, CFAP299, CLIC4, COX5A, CRYBA2, CSGALNACT1, CSNK1G1, CTHRC1, CYP27B1, CYP4F2, DBN1, DDHD2, DDX21, DENND1B, DGKQ, DIS3, DLGAP3, DNAJC17, DPF3, EFNA1, EIF1AX, EIF4A3, ELP1, EMP1, EMP2, EPB41L4B, ERAL1, EREG, ESYT2, FASTKD4, FFAR1, FREM1, FSTL1, FTO, FUCA1, FXYD3, FZD3, GBP4, GIPC2, GLUD2, GNA12, GNAZ, GPT2, GRB10, GRIK4, GRIN2D, GRWD1, H2BC13, HERC2, HEY1, HGH1, HIF1A, HLF, HMGCS2, HMGN2, HOXA3, HOXD3, HSPB6, IFI44, IFITM1, IFITM3, IFNG, IKZF2, IL15, IL3RA, IL6, ING2, INTS12, IRAK3, IRF1, ITGB2, ITGB3, ITPKA, KCNH2, KIF1B, KIF9, KLHL9, KPNB1, KRT27, L3MBTL4, LAMA4, LDLR, LIFR, LRG1, LRP8, LRRC26, LRRC32, LSM3, MAD2L1, MCL1, MFAP3, MGAT5, MIER2, MLLT3, MPHOSPH9, MPPED2, MPZL1, MRPS18B, MS4A6A, MTARC2, MTDH, MX2, MYC, MYLK, MYRIP, NAA15, NAA38, NACC2, NPHS2, NPR3, NTRK2, NUMB, NUP54, OLFML2B, OR2V2, OR4N4, P2RX1, PAGR1, PARL, PCDH9, PDE5A, PDHX, PEX1, PFKFB3, PLEKHF2, PLG, PLOD3, PLPPR3, POP7, PPP1R15B, PPP1R3F, PRELID2, PRG4, PRKAB2, PRKG1, PRUNE1, PTP4A1, PTPN11, PTS, RAB1A, RABAC1, RABEP1, RABGAP1L, RABIF, RB1, RDX, REEP1, RER1, RGCC, RGS20, RHCE, RNASEH2B, RNF145, RNF39, RPL14, RPL15, RPLP2, RPS15A, RPS20, RPS6KB2, RXRB, S100A3, SAC3D1, SEC14L2, SERPINE1, SERPINI1, SEZ6, SHISA3, SHROOM2, SIVA1, SLC10A7, SLC25A10, SLC25A24, SLC25A39, SLC2A6, SLC35A2, SLC35F6, SLC47A1, SLC5A12, SMAD4, SMPDL3B, SNF8, SNRPE, SNX30, SORBS1, SOX2, SPC25, SRSF6, SSPN, SUCLG2, SYNM, SYT17, TACSTD2, TADA3, TAF9, TBX1, TGS1, TMCC2, TMED2, TMEM127, TMEM165, TMEM184A, TMEM41B, TMSB4Y, TNFSF12, TNNT1, TOR1AIP1, TPST2, TRA2A, TRA2B, TRIM59, TSPAN13, TUBA1A, TUBB6, TULP2, UBE2S, UBXN8, UFSP2, UGDH, UPF3A, USP2, VEGFA, VIPR1, VRK2, WWOX, XG, ZDHHC23, ZDHHC5, ZNF274, ZNF354B, ZNF678

Column: ADVS-8-2101458-s006.xlsx-S_Table_8_1_TCGA-Unnamed_363
Caption: Supporting Table 8.1  Click here for additional data file
Genes (259): ABCC3, ABCF2, ACSL6, ACTB, AHCYL1, ALDH1A2, ALX1, ANXA11, AQP1, ARHGAP24, ASAH2B, ATG12, B4GALT5, BAZ1B, BCL11A, BMP1, BRF2, BTN2A2, BUB3, C1GALT1, C1QBP, C4B, CAB39L, CACFD1, CAMK2N1, CAPN8, CARMIL2, CASKIN2, CASP7, CBFB, CCNA2, CCT8, CD24, CD2AP, CD302, CDCA2, CDKN2A, CDKN2C, CENPN, CEP170, CERS6, CES3, CFAP95, CGREF1, CILK1, CLIC1, CLPX, CNOT6, CNTN6, COL14A1, COX11, CPAP, CPEB4, CPM, CRADD, CTDSPL, CTNNAL1, CTSB, CUL2, CXCL1, CYFIP1, DCAKD, DDX3X, DDX42, DENND5B, DHX32, DIO1, DOHH, DUSP23, DYNLT5, EHD1, EIF1B, ENDOG, ENTR1, EPHX1, ERMAP, ERN1, FADS3, FAM107B, FAM110B, FAM171A1, FANCC, FARS2, FARSA, FASLG, FBXL18, FFAR3, FREM2, FZD5, GAGE8, GAMT, GATA3, GATM, GFPT1, GNAI3, GPR180, GSR, GSTZ1, GULP1, H2BC15, HK1, HORMAD2, HSPA9, HSPB1, HSPD1, HYCC2, IBA57, IFNGR1, IFT122, IGDCC4, IL6R, ILF3, ING1, IRF8, JADE1, JAK2, JMJD4, KCNF1, KCTD15, KIF15, KLHL24, KRT10, LAMA3, LAMC1, LAPTM4B, LEPR, LHFPL2, LPXN, LRRC41, LY6K, MAML1, MAN2A2, MAP3K20, MAPKAPK5, MCL1, ME1, ME3, MED14, MERTK, MMP10, MRTO4, MSX2, MT1H, MT3, MUC13, MXD1, MYBL2, MYOM2, NARF, NDEL1, NDUFC1, NEIL3, NEMF, NIN, NIPAL1, NKG7, NOP56, NPAS2, NPDC1, NRAS, NRP2, NUDT3, OAS3, PARP12, PCDH18, PCDHB11, PDRG1, PHF3, PICK1, PIK3R1, PKP1, PLOD1, PLXNA2, POLR1B, POU2AF1, PPP1R10, PRIM2, PRR16, PRSS50, PSMB9, PSMG1, PWP2, RAB27A, RAB28, RAB3D, RAB3GAP2, RBPMS2, RCAN2, RCBTB2, REC8, REM1, RHBDF1, RIMKLA, RIN2, RMI2, RNF24, RPL39, RPS2, RPS27A, RSL1D1, RTRAF, SDE2, SECISBP2L, SH3TC1, SIGIRR, SLC10A1, SLC10A2, SLC30A1, SLC30A5, SLC44A4, SLC4A11, SLC4A7, SLCO3A1, SND1, SNX19, SPAG6, SPATA6, SSR3, STC2, STIL, SUSD6, TAF1, TATDN3, TBCB, TCF12, TGM2, THOC2, TIMM17A, TMEFF1, TMEM171, TMEM215, TMEM218, TNC, TNS2, TOP2A, TOPBP1, TOX, TRAM1, TRPC5, TSC22D1, TSPYL4, TTL, TUBB6, UPB1, USP14, UTS2R, VAMP1, VAMP5, VIPR2, VSX2, WDR11, XPNPEP1, YAF2, YPEL3, YPEL5, ZC3H12A, ZC3HAV1, ZG16B, ZNF532

Column: ADVS-8-2101458-s006.xlsx-S_Table_8_1_TCGA-Unnamed_364
Caption: Supporting Table 8.1  Click here for additional data file
Genes (270): ABCE1, ABL2, ACAT1, ADAM10, AGPAT1, AKR1C1, ALDH7A1, AMPD3, ANKRD50, ANO1, AP5Z1, AQP1, ARFGAP3, ARLN, ARMC1, ARRB1, ASB8, ATG12, ATP6V1D, BAHCC1, BIRC3, BLK, BMP1, BTG1, CADM4, CAMK2N1, CAMTA1, CANX, CAST, CCDC71L, CD14, CD74, CDC25A, CDH1, CDK5RAP3, CDKN1A, CDKN2C, CENPC, CEP20, CHCHD5, CHRM3, CHST11, CILK1, CLTB, CMC2, CNGB1, COBL, COL9A3, CPPED1, CSNK1A1, CTLA4, CTNNAL1, CUL1, CXCR4, CYB5A, CYBB, DCP1A, DDHD1, DENND2A, DEXI, DIDO1, DIP2A, DNAI4, DPM1, DUSP9, EEF1A1, EHBP1L1, EIF4G1, ELL2, EML3, EPDR1, EPGN, FABP3, FAF2, FBLN1, FBN1, FBXO42, FERMT2, FFAR2, FGF9, FIBP, FLT1, FOXF2, FREM3, FZD7, GAS2L3, GC, GDF11, GDNF, GFAP, GHR, GNG10, GPI, GPSM2, GPX3, GPX7, GRM6, GSTM1, H2AZ1, H2BC14, IFFO2, IFI16, IFI44, IGFBP2, IL6ST, ING3, INTS9, IRS1, IRX4, ISG15, ITSN2, KCNA1, KCNC4, KLF9, KMT5B, LGR5, LRIF1, LSM6, LTN1, LUM, LXN, LYN, LYPD3, LYSMD3, MACROD2, MANSC1, MAP2K1, MAP3K3, MAPK13, MAPRE2, MCM6, MED24, MEST, METRN, MIPEP, MMP19, MORC2, MRPL17, MRPS28, MSMO1, MTUS1, MXD1, MYO10, NBEA, NCBP1, NDUFS3, NEU2, NFYC, NID2, NPW, NR4A2, NREP, NRP1, NSDHL, NTHL1, NTRK1, NUTF2, OTULINL, P2RX7, PABPC4, PAEP, PAIP2B, PALLD, PARP2, PBX3, PCNA, PCSK6, PDCD10, PDCD6, PEX11G, PHF5A, PHOX2B, PIAS1, PIKFYVE, PLOD2, PLXNB1, PMP22, POLR1H, POLR2B, POPDC1, POSTN, PPIL4, PPM1N, PRC1, PREX1, PRKDC, PRRG4, PSD4, PSMD7, PURA, QSER1, RALB, RDH11, RECQL4, REL, RETREG1, RFFL, RICTOR, RIPK2, RNF123, RPL7, RRAS2, RSPH4A, SBDS, SCD, SCFD1, SEMA3B, SERPINA1, SETMAR, SGCB, SGMS2, SH3BP4, SH3BP5, SIRT1, SKA3, SLC10A2, SLC22A24, SLC2A3, SLC30A2, SLC6A2, SMAP2, SMC6, SNRPD3, SNX16, SOX14, SOX30, SP9, SPAG6, SPEN, SPON2, SRGN, SSR1, STAT3, STIM1, SWI5, SZRD1, TAF1D, TAF8, TAOK1, TAPBP, TBC1D4, TBXAS1, TCP11L2, TF, TGFA, TMC4, TMEM98, TOP1, TPRG1L, TREM1, TRIM45, TRIM59, TRIM68, TRIOBP, TSLIG1, TSPAN6, TXN, UBQLN1, UBQLN2, UROS, VMA12, WDR1, WIZ, WNT1, XPO5, ZDHHC5, ZNF207, ZNF292, ZNF418, ZNF804A

Column: ADVS-8-2101458-s006.xlsx-S_Table_8_1_TCGA-Unnamed_365
Caption: Supporting Table 8.1  Click here for additional data file
Genes (256): AARS1, ABL1, ACTR3, ADGRA2, AGXT, ANKRA2, ANKRD6, ANTXR1, ARCN1, ASB17, ASF1B, ASPH, ATF5, ATP2A2, ATP5PB, ATP5PF, ATP6V0D1, ATP7B, BACH1, BAD, BASP1, BCLAF1, BET1, BRCA1, BRD1, BUB1B, C1orf116, C1orf53, C5AR1, CAV2, CCND1, CCND2, CD34, CEP170, CES1, CFAP276, CHKB, CKLF, CLEC14A, CLTC, COX7A2L, CRIP1, CSNK2A1, CSTF2T, CTAG2, CXCL9, CXXC4, DDAH1, DEGS2, DENND6A, DIPK2B, DNAJB9, DPCD, DZIP3, E2F4, EDN3, EIF2AK3, EIF3E, EREG, EXO5, EXOSC4, EXT2, FAM162A, FBXO6, FEZ2, FSTL1, FTCD, GADD45GIP1, GALNT6, GBF1, GDNF, GINS2, GM2A, GNG11, GNGT2, GOLGA5, GPC1, GPR17, GPX4, GRK5, H2AC25, HACL2, HDAC3, HELLS, HLA-B, HOXD11, HTATIP2, ID4, IL1A, IL4R, IL7, INKA1, INS-IGF2, IPO5, IRF6, IRX1, ITGAE, KANK1, KAT6B, KCNA3, KCNK5, KIF13A, KIF1C, KLF9, L2HGDH, LGALS1, LGALS2, LILRA1, LIMCH1, LPL, LSM1, LUZP1, MAGOH, MAT2A, MCC, MCMBP, MCTS1, MED12, METRNL, MGRN1, MIF4GD, MLLT10, MMP9, MRPL41, MRPS10, MXRA5, MYH9, NACC2, NBPF10, NCBP2, NCOA1, NDST1, NHERF2, NIBAN1, NIPAL3, NIPBL, NOCT, NOL10, NR4A1, NSUN7, NTRK3, NUDT16L1, OGDH, OR7A17, OSBPL3, PABPC4, PADI3, PARP14, PCK2, PCSK2, PDE3B, PDS5B, PHIP, PIK3AP1, PLA2G15, PLA2G4A, PLAAT2, PLAT, PLBD1, PLEKHH1, PLOD3, PMM2, POLD1, POLDIP2, PPIL3, PPIL4, PPIP5K2, PPP1R2C, PRC1, PRG2, PRL, PROS1, PRPF40A, PTPRM, QSOX1, RAB11FIP3, RAB21, RAB24, RAB27B, RAP2A, RARRES1, RASSF2, RBBP9, RCL1, RDH13, RESP18, RFC4, RIMBP2, RIMOC1, RPA3, RPF1, RPL27, RPL37, RPTN, SATB2, SCARB1, SCCPDH, SCMH1, SERF1A, SERPINA1, SH3BP5, SHC1, SHMT1, SHMT2, SLC22A3, SLC25A1, SLC25A13, SLC30A3, SLC39A3, SLFN5, SMAD5, SPG7, SPIN4, SPRY2, SRD5A1, SRGN, SRRM1, SRSF2, ST7L, STXBP6, SYF2, SYNE3, TAFA5, TBC1D24, TCERG1, TCF3, TEK, TENT5C, TFEC, TGFB2, THSD4, TK1, TLX1, TMED5, TNF, TNFRSF4, TOPBP1, TOR4A, TRIM24, TRIM58, TSC22D1, TUBB, UBAP2, UBE2O, UBE4B, VPS13B, VSTM4, WASF2, WNT2, WWC1, XRCC4, YIPF4, YTHDF2, ZFC3H1, ZFPM1, ZNRF4

Column: ADVS-8-2101458-s006.xlsx-S_Table_8_1_TCGA-Unnamed_366
Caption: Supporting Table 8.1  Click here for additional data file
Genes (265): ABCB10, ABHD2, ABR, ACTA2, AHCTF1, AKNA, AKT1, ALDH2, ALOX12B, ANKRD18A, ANP32B, AP3D1, APLP2, ARAP1, AREG, ARMCX1, ARRDC4, ART1, ASB7, ATAD2B, ATP5MC1, ATP6V0D1, ATP6V0E1, AVPR1B, AXIN1, B3GAT3, BAZ2B, BCAT2, BCL9L, BICD2, BMP1, BMP7, C18orf54, CACNA1A, CACNG4, CASP9, CAVIN1, CCDC40, CCDC91, CCL5, CCT2, CCT4, CD8B, CD99L2, CDC42BPG, CDH12, CDK11A, CDK19, CDK5R1, CEP57, CH25H, CHD1, CLDN10, CLDND1, CNTNAP1, COL8A1, COMMD3, CORO7, COX17, CPXM1, CR1, CSTPP1, CTSC, CTSS, CXCL3, CYP4F22, DAAM1, DAG1, DARS1, DHX34, DHX9, DIAPH1, DIMT1, DMAC2L, DMPK, DMXL2, DNAJB14, DNMT1, DPPA2, DTWD1, DUSP1, E2F2, EBF1, EDARADD, EIF4EBP1, ELF3, ELK3, ERG, ERO1A, FAM43A, FBXO33, FGF13, FH, FILIP1L, FOXF1, FTH1, G3BP1, GAMT, GDF10, GDPD2, GKAP1, GPC2, GPR18, GPR83, GPR87, GPX1, GSKIP, GSTA4, GSTM3, GUCA2B, HCFC1, HIRA, HMGN4, HPD, HSPB2, HTRA1, HYOU1, ICA1, IDH2, IER2, IFNAR2, IFRD1, IKBKE, IL17RC, IL7R, ILF3, ING2, IYD, JUND, KIF22, KLHL12, KRAS, L1TD1, LIN28A, LMO3, LPGAT1, LUZP2, LYPLA1, LYST, LZIC, MAL2, MALL, MB, MBP, MCUB, MIS12, MON1A, MOXD1, MRAP2, MRPL20, MRPL23, MRPL51, MYO1D, MYO5B, NAP1L4, NCAN, NCOA1, NELFA, NELL2, NEUROG2, NOPCHAP1, NPY5R, NR1I3, NUP37, NUP62, OR13G1, OSGEP, P2RY12, PABPN1, PACSIN3, PAK1IP1, PDHA1, PDHB, PDLIM5, PGK1, PKIG, PLAAT2, POC1B, POLB, POLD3, POMGNT2, PPP1R11, PPP2R5A, PRIM1, PRSS1, PTPRC, PVR, PWP2, RETREG3, RFC2, RGS10, RIPOR2, RNASE3, RPA2, RPL19, RPLP2, RRM1, RRM2, S100A7, SCARA5, SDC4, SEC13, SEL1L, SERTAD1, SETD5, SH2B2, SHISA6, SIN3A, SKIC8, SKP1, SLC34A1, SLC35A3, SLCO1A2, SMIM8, SNRK, SOX9, SRPX, SRPX2, SSUH2, ST6GAL1, STARD4, STK38L, STUB1, SUCNR1, SUMO3, SUSD1, TACSTD2, TAGLN3, TBC1D24, TECR, TESMIN, TFDP1, TGFBR2, THOP1, THSD7A, TIRAP, TLE3, TMED5, TMEM255B, TMEM256, TNK1, TRAF3IP3, TRIB1, TTI2, TXN2, UBA1, UCHL3, UCHL5, UGCG, ULBP2, URI1, UROS, USP47, VEGFA, VSNL1, WDCP, WDR72, WDR77, WNT3, WRN, WWC2, ZC3H11A, ZC3H12A, ZNF396, ZNF830

Column: ADVS-8-2101458-s006.xlsx-S_Table_8_1_TCGA-Unnamed_367
Caption: Supporting Table 8.1  Click here for additional data file
Genes (259): ABHD12, ACTRT3, ADH4, AGA, APOC2, AREG, ARID5B, ASAP1, ATXN2, BCL2L1, BIRC5, BLK, BMP8A, BNIP3, BRD2, BRMS1, BRWD1, BTBD3, C1QL1, C1QTNF4, CACNA1I, CAP2, CCDC107, CDC27, CDKN2D, CDKN3, CENPH, CEP68, CMTM4, CNOT9, COMP, CORO1A, CPXM2, CRYBA2, CRYBG2, CTSK, CXCL1, CYRIA, DCBLD1, DDX46, DEGS2, DHRS3, DIMT1, DLEU7, DLGAP3, DLX4, DNAJC2, DNAJC3, DOHH, DRAM1, DYNLL1, DYNLT3, E2F7, EDAR, EEF1E1, EGF, EGLN3, EIF3I, ELMOD1, ENC1, ENDOG, EPS8L1, ERGIC1, ERO1B, ESRP1, FADS1, FAM107B, FBXL7, FERMT3, FGFR4, FLNC, FOXF2, FOXK2, FOXP2, GAN, GLIS2, GNPNAT1, GOPC, GPC3, GPR107, GPR83, GSDME, GSX2, GTF3C1, GTPBP4, GUCA1A, H2BC9, HDGFL3, HELQ, HMGN5, HNRNPA3, HNRNPU, HOXA13, HSDL2, ICAM2, IFITM1, IFT81, IGFBP2, IL10RB, IL18, ING3, IP6K2, ITPR1, KBTBD11, KBTBD8, KCTD10, KIAA1671, KLC2, KPNA4, KPNA6, KRT13, KTN1, LEFTY2, LFNG, LIMD1, LPAR1, LPIN2, LRP1B, MAGEA8, MAGT1, MAP3K7, MATK, MATN4, MBTPS2, ME2, MED17, MGMT, MINDY3, MLLT11, MMAB, MMP9, MOCOS, MON2, MPC2, MPZL1, MRPL33, MT1M, MTMR10, MTX3, MUC16, MXD3, NAGK, NDC1, NETO2, NFYC, NINJ1, NKAIN1, NLGN4X, NOCT, NOLC1, NPPC, NR1D2, NR2F1, NRBF2, NUDT3, NXNL2, NXT1, OASL, OLFML3, OR2Y1, OR2Z1, PALM3, PARM1, PCGF2, PDHB, PGK1, PGRMC1, PHC1, PIP5K1B, PLA2G2D, PLAGL1, PNOC, PPARG, PPAT, PPP1R10, PRDX1, PROKR1, PRR13, PRSS12, PTP4A2, PWP2, RAB3GAP1, RAC2, RAD51, RALGAPA2, RBM4, RBPMS2, RC3H2, RCSD1, REV3L, RFX5, RNF19A, ROPN1B, RPS24, RSL1D1, SAC3D1, SAMD4A, SCARF1, SCOC, SDHAF4, SFXN4, SGCE, SGCG, SGSM3, SH3BGRL2, SH3GLB2, SH3PXD2B, SHCBP1, SHFL, SIRPA, SLC25A20, SLC25A39, SLC39A7, SLC6A4, SMARCD3, SMC2, SMCO4, SNAI1, SNX22, SNX9, SOD2, SP100, SPATS2, SRGAP1, SRSF1, SSBP2, ST6GAL1, STK3, SUGCT, SUPT16H, TALDO1, TCIM, TERF1, TIMM9, TIMP4, TJP3, TNFAIP2, TNK1, TRAPPC11, TRIM36, TRIM38, TUBB, TYMP, UBE2G1, UMPS, UST, VPS37A, WDR19, WDR43, WNT5A, XPNPEP3, XRCC3, YY1, ZBTB33, ZBTB35, ZDHHC21, ZEB2, ZFTA, ZNF207

Column: ADVS-8-2101458-s006.xlsx-S_Table_8_1_TCGA-Unnamed_368
Caption: Supporting Table 8.1  Click here for additional data file
Genes (261): AAMDC, ABCC11, ABTB3, ACOD1, ACTMAP, ADAP2, AHCTF1, ALDH1A1, ARGLU1, ARHGEF16, ARHGEF5, ARRB1, ATOSA, ATP2A2, ATP5MC1, ATP8B4, AURKAIP1, BAMBI, BCL2A1, BMP2K, BNC1, BOC, BRCA2, C1S, CA13, CACNA1H, CACNG4, CADM1, CAMK2B, CAV2, CCDC124, CCNB1, CCT3, CD302, CD44, CDCA3, CDK12, CDT1, CEP128, CHGA, CMTM7, CMTM8, CNIH4, CNTN4, COL6A3, COPA, COPS6, CPEB2, CPT2, CRISPLD2, CRTAP, CSNK1A1, CTCF, CTNND2, CXCL1, CXCL2, CXCL5, CYBB, CYP27B1, DAB2IP, DBI, DBNDD2, DDA1, DENND11, DGKQ, DMD, DNAJC11, DPH5, DPP7, DPYSL3, DSCC1, E2F8, EGLN2, EHD1, ELOB, EMP1, ERBB2, FAM184A, FAM216A, FASTKD2, FLNA, FOS, FYN, G3BP2, GALNT2, GATA4, GFM1, GNAZ, GPAM, GPC4, GSDME, HADH, HEBP2, HES1, HLA-DRB1, ICE2, ID2, IDS, IFFO2, IFI27, IFT38, IGF2, IMPACT, INPPL1, IRF9, JUN, KCNK12, KCNMB1, KIF9, KLF7, KLRG2, KRT12, KRT4, LANCL2, LCE5A, LDLR, LEO1, LGR4, LRP10, LRRFIP2, LYPD1, LYST, MBNL1, MBOAT7, MIF4GD, MLH3, MME, MMUT, MRE11, MRPL44, MRPS18C, MS4A3, MZB1, NAA15, NAT1, NAV3, NDE1, NECTIN1, NFATC3, NFIB, NID1, NLGN4X, NME7, NOL4L, NOP2, NOX3, NPEPL1, NQO1, NRM, OMD, OR10H5, OR6S1, PAK1, PCDHB16, PCMTD1, PDE3A, PDGFB, PDGFD, PDGFRA, PGS1, PHF3, PHLDA1, PKD1, PLEKHA6, PLPPR2, PLXNB2, PPP1CB, PPP2R5E, PPP3CC, PRDX2, PRDX3, PRICKLE2, PROM2, PRPSAP1, PRR11, PRSS2, PTGES, PTK7, PTP4A1, PTS, QKI, RAB28, RAB4B, RAG2, RAI14, RBFOX2, RBFOX3, RCAN2, REG1B, RELB, RIN2, RLF, RMDN3, RNF11, RPL29, RSPH14, RSPO1, RTN4RL2, SBSPON, SELL, SERINC1, SESN3, SFPQ, SFT2D2, SH3GL1, SH3GL3, SHQ1, SHROOM3, SIL1, SLC16A6, SLC22A4, SLC25A12, SLC35D2, SLC3A2, SLC5A8, SLPI, SMPD1, SNAP23, SNTB1, SNX4, SOX5, SPAG8, SPDL1, SPON1, SUMF2, SUPT20H, SYT7, TACSTD2, TBC1D10C, TBX3, TESMIN, TIMM17B, TIMM8B, TM2D2, TM6SF2, TMEM14A, TMEM160, TMEM219, TMEM43, TMEM45A, TMEM51, TMEM87B, TOP3A, TP53INP2, TSPAN3, TUBA4A, TUBB, TYMS, UBE2L3, UBN1, UBXN2A, UCP2, UFD1, UMODL1, UQCRC1, WNT6, ZAP70, ZNF267, ZNF614, ZNF771, ZNF789

Column: ADVS-8-2101458-s006.xlsx-S_Table_8_1_TCGA-Unnamed_369
Caption: Supporting Table 8.1  Click here for additional data file
Genes (256): ABCA9, ACADVL, ACOX1, ADAMTS19, ALKBH8, AMFR, ANGPT1, ANP32B, AP2S1, AR, ASIP, ATF7IP, B3GNT5, B4GALNT3, BAIAP2, BBX, BCL2A1, BCL3, BEX3, BICRAL, BLMH, BMAL2, BMP2K, C1QB, C21orf58, CACNA1G, CALD1, CAMK2N1, CCL5, CCND1, CDK7, CDK9, CEACAM1, CELA1, CENPC, CER1, CES1, CFAP91, CFD, CHPF2, CHUK, CIB1, CLIC3, CLIC5, COA8, COG7, CORO1C, COX4I1, COX7A1, CPNE7, CPS1, CPVL, CRIM1, CROT, CTSD, CXCL10, CXCL3, CYBRD1, DCP2, DENND1A, DENND2D, DHRS13, DLD, DLL4, DNAH5, DNAL1, DPP4, DPP6, DSG2, E2F7, EBP, EIF2AK3, EIF4A3, ESCO2, EVA1B, EVI2A, EVL, FCHSD2, FDXR, FERMT2, FKBP4, FLNC, FLVCR1, GABRA1, GABRE, GALNT6, GAMT, GART, GAS1, GATA3, GBE1, GBP5, GEMIN2, GFRA1, GINS4, GMCL1, GNG2, GNL3, GPC5, GPRC5C, GRAMD2B, GRIA2, H3C8, HLA-G, HMGCS1, HOXC6, HSP90B1, HSPA1A, IGFALS, ILRUN, INF2, ING3, IPMK, IRAK1, IRAK3, ITGA3, JAZF1, JOSD1, KALRN, KATNAL1, KCNK10, KLK6, KMT2C, KRIT1, KYNU, LAMB3, LEPROTL1, LPAR1, LSM12, LSR, LY6E, MAP7, MATR3, MBNL1, METTL18, MIX23, MLF2, MPP1, MRE11, MSI1, MTMR12, MTO1, MYCBP2, MYL4, MYOD1, NANS, NCAPG, NCOA4, NFATC3, NHLRC2, NID1, NMU, NRXN1, NSF, NUP153, OGFOD2, OPRL1, OR2L13, OR9A2, PBK, PCDHA12, PCNA, PGBD5, PGRMC2, PHC2, PHPT1, PIP4K2C, PKIB, PLEKHG5, PLK2, PPP4R1, PRCC, PRLR, PROCR, PROK2, PRSS3, PTEN, PTPN21, PTPN6, RAB8B, RAD51, RAMP1, RANBP6, RANGRF, RBBP6, RBP4, RCC1L, RCC2, RDX, RFC1, RFC3, RIOK2, RNASEH2A, RND3, RPL37A, RPS18, RRP9, RSPO1, S100A11, S1PR3, SEC23IP, SESN2, SLC11A2, SLC18A1, SLC20A1, SLC27A3, SLC39A8, SLC3A2, SLC66A3, SLC9A1, SLIT2, SMAD3, SMAP1, SMPD2, SNRPN, SPICE1, SPON1, SRC, SREK1, SRPK1, SSH1, STIL, STK17B, SZRD1, TADA3, TAPBP, TAX1BP1, TDRKH, TGOLN2, TIE1, TLE1, TLE4, TMBIM6, TMEM109, TMEM127, TMEM140, TMEM59, TMPRSS12, TRADD, TRIM24, TSC22D3, TSG101, TSPAN18, UGGT1, UNC119B, UTP4, WNT7A, XDH, XPO1, ZEB1, ZIC5, ZNF273, ZNF280A, ZNF34, ZNF395, ZNF704
